Paper: PMC9617877 (part 1 of 5)
Gene lists read by software from the paper's tables and supplementary files (Rummagene). Names were converted to human gene symbols, whatever the organism studied; row order is not kept.

Column: 41467_2022_34179_MOESM7_ESM.xlsx-Fig_1c-Unnamed_1
Genes (1376): AAAS, AAK1, ABCB7, ABCD3, ABCF1, ABCF2, ABCF3, ACACA, ACAT1, ACIN1, ACLY, ACOT7, ACOT9, ACSL3, ACTA2, ACTB, ACTN4, ACTR1A, ACTR2, ADAR, ADD1, ADD3, ADNP, AFDN, AGFG1, AHCTF1, AHNAK, AHSA1, AHSG, AIFM1, AIMP1, AIMP2, AK3, AKAP1, AKAP12, AKAP8, ALDH18A1, ANAPC1, ANAPC4, ANK3, ANKFY1, ANKHD1-EIF4EBP3, ANKRD17, ANKS1A, ANLN, AP2A2, AP3B1, AP3D1, AP3S1, APBB1, APC, ARCN1, ARF1, ARF4, ARF5, ARFGAP1, ARFGEF2, ARFIP1, ARFIP2, ARHGAP35, ARHGEF12, ARHGEF2, ARID1A, ARID1B, ARID2, ARID3A, ARID3B, ARID4B, ASCC3, ASNS, ATAD3A, ATG2B, ATG9A, ATP13A1, ATP1A1, ATP2A2, ATP2B1, ATP5F1A, ATP5F1B, ATP5F1C, ATP5MG, ATP5PB, ATP6V1A, ATP6V1H, ATRX, ATXN10, ATXN2, ATXN2L, BABAM1, BACC1, BAG2, BAG3, BAIAP2L1, BASP1, BAZ1A, BAZ1B, BCAS2, BCAS3, BCLAF1, BCOR, BICRA, BMS1, BOD1L1, BOP1, BPTF, BRAP, BRD2, BRD4, BRIX1, BUB1B, BUB3, BYSL, C11orf58, C1QBP, C1orf52, CABIN1, CACYBP, CAD, CALD1, CALM2, CAMSAP1, CAMSAP2, CAND1, CAP1, CAPZA1, CAST, CBX1, CBX3, CCAR1, CCAR2, CCDC12, CCDC43, CCDC47, CCDC6, CCNK, CCNT1, CCT2, CCT3, CCT4, CCT5, CCT6A, CCT7, CCT8, CD2AP, CD2BP2, CDC16, CDC23, CDC27, CDC37, CDC5L, CDC73, CDIPT, CDK1, CDK11A, CDK12, CDK2, CDK7, CDKN2AIP, CDV3, CEBPZ, CENPC, CENPV, CEP170, CEP43, CFL1, CFL2, CHAF1A, CHAF1B, CHAMP1, CHD3, CHD4, CHD7, CHD8, CHERP, CHMP2B, CHMP4B, CHMP5, CHORDC1, CIP2A, CIZ1, CKAP2, CKAP5, CLASP2, CLCC1, CLIC4, CLINT1, CLPB, CLPP, CLPTM1, CLPTM1L, CLTC, CMTR1, CNIH4, CNN3, CNOT1, COIL, COPA, COPB1, COPG1, COPG2, COPS3, COPS8, COQ8A, CORO1B, CORO1C, CPSF1, CPSF2, CPSF3, CPSF6, CPSF7, CPVL, CRACD, CRK, CRKL, CRNKL1, CSDE1, CSE1L, CSNK2A1, CSTF2, CSTF2T, CTCF, CTNND1, CTPS1, CTR9, CTTN, CUL4B, CUX1, CWC22, CYFIP2, DACH1, DARS1, DBN1, DBNL, DCAF13, DCP1A, DCTN1, DCTN2, DDOST, DDX1, DDX10, DDX17, DDX18, DDX19B, DDX20, DDX21, DDX23, DDX24, DDX27, DDX39A, DDX39B, DDX3X, DDX41, DDX42, DDX46, DDX47, DDX5, DDX56, DDX6, DENND4C, DHPS, DHX15, DHX16, DHX29, DHX30, DHX8, DHX9, DIAPH1, DIAPH2, DICER1, DIDO1, DIMT1, DIS3, DKC1, DLAT, DLD, DLGAP5, DMAP1, DNAJA1, DNAJB1, DNAJC7, DNAJC8, DNM1L, DNM2, DNMT1, DNTTIP2, DOCK7, DOT1L, DPM1, DPYSL2, DPYSL3, DPYSL4, DPYSL5, DRG1, DSG2, DVL2, DVL3, DYNC1H1, DYNC1I2, DYNC1LI1, DYNLL2, EBP, ECHDC1, ECPAS, EDC4, EDF1, EED, EEF1A1, EEF1B2, EEF1D, EEF1G, EEF2, EFHD2, EFTUD2, EHBP1, EHMT1, EIF2A, EIF2AK2, EIF2S1, EIF2S2, EIF2S3, EIF3A, EIF3B, EIF3C, EIF3CL, EIF3D, EIF3E, EIF3F, EIF3G, EIF3H, EIF3I, EIF3L, EIF3M, EIF4A1, EIF4A3, EIF4B, EIF4E, EIF4E2, EIF4ENIF1, EIF4G1, EIF4G2, EIF4G3, EIF5, EIF5A, EIF5B, ELAVL1, ELF2, ELOA, ELP1, EMC1, EMD, EML4, ENAH, ENO1, ENSA, EP300, EP400, EPB41, EPB41L2, EPB41L3, EPRS1, EPS15, EPS15L1, ERBIN, ERC1, ESF1, ESYT1, ETF1, ETFA, EXOC3, EXOC4, EXOSC10, EXOSC2, EXOSC4, EXOSC7, EYA3, EZR, FAF2, FAM114A2, FAM120A, FAM50A, FAM91A1, FAR1, FARSA, FARSB, FASN, FASTKD4, FBL, FCHO2, FEN1, FIP1L1, FKBP15, FKBP4, FLNA, FLNB, FLYWCH2, FNBP4, FRS2, FTSJ3, FUBP1, FUBP3, FUS, FXR2, G3BP1, G3BP2, GAB1, GANAB, GAPVD1, GART, GATAD2A, GATAD2B, GCN1, GEMIN4, GEMIN5, GIGYF2, GIPC1, GLS, GLYR1, GMPS, GNA11, GNAS, GNL2, GNL3, GNL3L, GOLGA3, GOLGB1, GPATCH4, GPATCH8, GPHN, GPKOW, GSPT1, GTF2A1, GTF2E1, GTF2F1, GTF2I, GTF3C1, GTF3C4, GTF3C5, GTPBP1, GTPBP4, H1-2, H2AC19, H2AZ1, H2BC3, H2BC5, H3C7, H4C11, HACD3, HAT1, HAUS5, HAUS6, HBS1L, HCFC1, HDAC1, HDAC2, HDDC2, HDGF, HDGFL2, HDLBP, HEXIM1, HK1, HM13, HMGXB4, HNRNPA0, HNRNPA1, HNRNPA2B1, HNRNPA3, HNRNPAB, HNRNPC, HNRNPD, HNRNPDL, HNRNPF, HNRNPH1, HNRNPH3, HNRNPK, HNRNPL, HNRNPM, HNRNPR, HNRNPU, HNRNPUL1, HP1BP3, HRNR, HSD17B10, HSD17B12, HSDL2, HSP90AA1, HSP90AB1, HSP90B1, HSPA1B, HSPA1L, HSPA4, HSPA5, HSPA8, HSPA9, HSPD1, HSPH1, HUWE1, HYOU1, IARS1, IFIT5, IFT74, IGBP1, IGF2BP1, IGF2BP2, IGF2BP3, IGF2R, IK, ILF2, ILF3, IMMT, INPPL1, INTS3, IPO4, IPO5, IPO7, IPO9, IQGAP1, IRF2BP2, IRS2, ITSN1, JMJD1C, JMY, JUN, JUP, KCTD12, KDM1A, KDM2A, KDM3A, KDM3B, KHDRBS1, KHSRP, KIAA1143, KIF11, KIF20A, KIF23, KIF2A, KIF4A, KIF5B, KLC1, KLC2, KMT2A, KMT2B, KNOP1, KPNA1, KPNA2, KPNA3, KPNB1, KRI1, KRT1, KRT10, KRT14, KRT2, KRT9, KTN1, L3MBTL3, LARP1, LARP7, LARS1, LAS1L, LBR, LDHA, LDHB, LEO1, LIG3, LIMA1, LIMD1, LMNB1, LMNB2, LMO7, LONP1, LPCAT1, LRBA, LRPPRC, LRRC40, LRRC41, LRWD1, LSM12, LTV1, LUZP1, MACF1, MACROH2A1, MACROH2A2, MAGED2, MAP1B, MAP2K1, MAP2K2, MAP3K7, MAP4, MAP4K4, MAP4K5, MAP7D3, MAPRE1, MAPRE2, MARCKS, MARK2, MASTL, MATR3, MAVS, MAX, MBD3, MCCC1, MCCC2, MCM2, MCM3, MCM4, MCM5, MCM6, MCM7, MCMBP, MCRIP1, MDC1, MECP2, MED1, MED11, MED17, MEF2D, MEPCE, MFAP1, MGA, MICALL1, MIDEAS, MKI67, MLH1, MLLT1, MLLT6, MOB4, MORC2, MPC2, MPDU1, MPHOSPH10, MPRIP, MRE11, MRPS2, MRPS22, MRPS27, MRPS34, MRTFB, MSH2, MSH6, MSN, MTA1, MTA2, MTDH, MTHFD1, MTHFD1L, MTPAP, MTREX, MYBBP1A, MYCBP2, MYH10, MYH9, MYL6, MYO1D, MYO6, N4BP1, NAA10, NAA15, NAA50, NACA, NAMPT, NAP1L1, NAP1L4, NASP, NAT10, NAV1, NBN, NCAPG, NCAPH, NCBP1, NCK1, NCOA2, NCOA6, NCOR1, NDRG1, NDUFS1, NDUFV1, NEK9, NELFA, NELFE, NES, NFRKB, NIPBL, NKRF, NMD3, NME1, NME1-NME2, NNT, NOC2L, NOC3L, NOC4L, NOL11, NOL6, NOL8, NOLC1, NONO, NOP14, NOP2, NOP56, NOP58, NPEPPS, NPM1, NR3C1, NSD3, NSF, NSFL1C, NSRP1, NSUN2, NUCKS1, NUCLEOLIN, NUDC, NUDT21, NUFIP2, NUMA1, NUP107, NUP133, NUP153, NUP155, NUP188, NUP205, NUP214, NUP50, NUP54, NUP58, NUP62, NUP85, NUP88, NUP93, NUP98, NVL, NXF1, OCRL, OGA, OGFR, ORC2, OSBPL11, OTUD4, OXSR1, PA2G4, PABPC1, PABPC4, PAF1, PAICS, PAK2, PALM2AKAP2, PAPOLA, PARD3, PARP1, PAXBP1, PC, PCBP1, PCBP2, PCCA, PCCB, PCF11, PCM1, PCMT1, PCNP, PCYT1A, PDAP1, PDCD11, PDCD4, PDCD5, PDCD6, PDCD6IP, PDHA1, PDHB, PDLIM1, PDLIM3, PDLIM5, PDS5A, PEA15, PES1, PEX14, PEX5, PFDN2, PFKL, PFKP, PFN1, PGAM5, PGRMC2, PHACTR4, PHAX, PHB1, PHB2, PHF14, PHF3, PHF6, PHGDH, PHIP, PHRF1, PI4KB, PKM, PKN2, PLIN3, PLK1, PLRG1, PLS1, PLS3, PML, PMS2, PNN, PNO1, POGZ, POLA1, POLD1, POLDIP3, POLR1C, POLR2A, POLR2B, POLR2E, POLR2H, POM121C, POP1, PPFIA1, PPIH, PPIL1, PPIL3, PPIL4, PPM1F, PPME1, PPP1CC, PPP1R10, PPP1R12A, PPP1R2, PPP4C, PPP4R2, PPP4R3A, PPP6C, PPP6R1, PPP6R3, PPWD1, PRCC, PRDX1, PRDX2, PRDX6, PRIM2, PRKAG1, PRKAR2A, PRKDC, PRP4K, PRPF18, PRPF19, PRPF3, PRPF31, PRPF38A, PRPF4, PRPF40A, PRPF6, PRPF8, PRR12, PRRC2A, PRRC2B, PRRC2C, PRUNE1, PSIP1, PSMA7, PSMC1, PSMC2, PSMC3, PSMC4, PSMC5, PSMC6, PSMD1, PSMD11, PSMD12, PSMD2, PSMD3, PSMD4, PSMD6, PSME3, PSPC1, PTBP1, PTBP3, PTPN13, PUF60, PUS1, PWP2, PYCR1, PYCR2, PYCR3, PYM1, RAB11FIP5, RAB3GAP1, RAB3GAP2, RAB6A, RABEP1, RABGAP1, RABL6, RACGAP1, RACK1, RAD21, RAD50, RADX, RAE1, RAI1, RAI14, RALBP1, RALY, RAN, RANBP1, RANBP2, RANBP3, RANGAP1, RARS1, RAVER1, RBBP4, RBBP6, RBBP7, RBM10, RBM12, RBM14, RBM15, RBM17, RBM20, RBM22, RBM25, RBM26, RBM27, RBM28, RBM33, RBM39, RBM6, RBMX, RCC1, RCL1, RDH11, REPS1, REXO4, RFC1, RFC2, RFC4, RFC5, RFX5, RICTOR, RIF1, RNF169, RNF2, RNF40, RNPS1, RPA1, RPA2, RPA3, RPAP3, RPL10, RPL10A, RPL11, RPL12, RPL13, RPL13A, RPL14, RPL15, RPL17, RPL18, RPL18A, RPL19, RPL21, RPL22, RPL23, RPL23A, RPL24, RPL26, RPL26L1, RPL27, RPL27A, RPL28, RPL3, RPL31, RPL32, RPL35, RPL35A, RPL38, RPL4, RPL5, RPL6, RPL7, RPL7A, RPL8, RPL9, RPLP0, RPLP2, RPN1, RPN2, RPRD1B, RPRD2, RPS11, RPS12, RPS13, RPS14, RPS15A, RPS16, RPS2, RPS20, RPS23, RPS24, RPS26, RPS27, RPS3, RPS3A, RPS4X, RPS6, RPS6KA3, RPS6KA5, RPS7, RPS8, RPS9, RRBP1, RREB1, RRM2, RRP15, RRP1B, RSBN1, RSBN1L, RSF1, RSL1D1, RTCB, RTF1, RTN4, RTRAF, RUVBL1, RUVBL2, SAE1, SAFB, SAFB2, SAP130, SAP30BP, SART1, SART3, SCAF1, SCAF4, SCAMP3, SCFD1, SCML2, SCRIB, SEC16A, SEC23IP, SEC24B, SEC24C, SEC61A1, SEC63, SENP3, SERBP1, SERPINH1, SET, SETD1A, SETD2, SF1, SF3A1, SF3A2, SF3A3, SF3B1, SF3B2, SF3B3, SF3B4, SF3B5, SF3B6, SFPQ, SFSWAP, SFXN1, SH3D19, SH3GL1, SHTN1, SIN3A, SIN3B, SLC16A1, SLC1A5, SLC25A1, SLC25A11, SLC25A13, SLC25A24, SLC25A3, SLC25A5, SLC25A6, SLC39A9, SLC3A2, SLC4A1AP, SLC7A5, SLK, SLU7, SLX9, SMAP1, SMARCA4, SMARCA5, SMARCAD1, SMARCB1, SMARCC1, SMARCC2, SMARCD2, SMARCE1, SMC1A, SMC2, SMC3, SMC4, SMCHD1, SMG1, SMN2, SNAP29, SND1, SNRNP200, SNRNP40, SNRNP70, SNRPA1, SNRPD1, SNRPD2, SNRPF, SNRPG, SNRPN, SNU13, SNW1, SNX1, SNX2, SNX30, SNX4, SNX9, SON, SORBS1, SOWAHC, SPAG5, SPAG7, SPAG9, SPART, SPEN, SPTAN1, SPTBN1, SRCAP, SRFBP1, SRP68, SRPK2, SRPRA, SRPRB, SRRM1, SRRM2, SRRT, SRSF1, SRSF11, SSB, SSRP1, STAG2, STAT1, STAT3, STAU1, STEEP1, STIM1, STIP1, STK38, STMN1, STOML2, STRAP, STRBP, STT3A, STX5, SUCLA2, SUGP1, SUGP2, SUGT1, SUMO1, SUMO3, SUPT16H, SUPT5H, SUPT6H, SURF4, SURF6, SVIL, SYAP1, SYF2, SYMPK, SYNCRIP, SYNE2, SYNJ2, SYNRG, TACC1, TACC3, TAF15, TAF4, TAF6, TAF7, TAF9B, TAGLN2, TARDBP, TARS1, TASOR, TBC1D10B, TBC1D15, TBC1D4, TBL3, TCERG1, TCF20, TCOF1, TCP1, TECR, TES, TEX10, TFG, TFIP11, THOC2, THRAP3, TIMM50, TIPRL, TJP1, TJP2, TLE3, TLK2, TLN1, TMED10, TMED5, TMEM33, TMEM41B, TMOD3, TMPO, TNIP1, TNPO1, TNRC6A, TNRC6B, TOMM22, TOMM40, TOP1, TOP2A, TOP2B, TOR1AIP1, TOX4, TP53, TP53BP1, TP53BP2, TPD52L2, TPR, TPX2, TRAP1, TRIM24, TRIM25, TRIM28, TRIM33, TRIP13, TRIP4, TRIP6, TRIR, TRMT10C, TRPS1, TSC1, TSFM, TSNAX, TSR1, TTC28, TTLL12, TTN, TUBB, TUBB2A, TUBB2B, TUBB4B, TUBB6, TUBG1, TUBGCP2, TUFM, TXNL1, U2AF2, U2SURP, UBA1, UBA2, UBAP2, UBAP2L, UBB, UBE2I, UBE2M, UBE2N, UBE2O, UBE2S, UBR5, UBTF, UFD1, UFL1, UGDH, UHRF1, UPF1, UQCRC2, USO1, USP10, USP14, USP15, USP39, USP7, USP9X, UTP14A, UTP18, UTP3, UTP4, UTRN, VAPA, VAPB, VARS1, VCPIP1, VDAC1, VDAC2, VDAC3, VIM, VIRMA, VMP1, VPS26A, VPS35, WAC, WAPL, WARS1, WASL, WBP11, WDCP, WDHD1, WDR11, WDR3, WDR33, WDR36, WDR43, WDR44, WDR5, WDR70, WDR82, WIPF2, WIPI2, WIZ, WNK1, WRNIP1, XAB2, XPO1, XPOT, XRCC1, XRCC5, XRCC6, XRN1, XRN2, YARS1, YBX1, YEATS2, YJU2, YLPM1, YTHDC2, YTHDF1, YTHDF2, YWHAB, YWHAE, YY1, ZBTB21, ZBTB33, ZC3H11A, ZC3H14, ZC3H15, ZC3H18, ZC3H4, ZC3H7A, ZC3HAV1, ZC3HAV1L, ZCCHC8, ZEB1, ZEB2, ZFC3H1, ZFHX3, ZFP91, ZFR, ZFY, ZFYVE16, ZHX3, ZMAT2, ZMYM2, ZMYM4, ZMYND8, ZNF148, ZNF207, ZNF217, ZNF280C, ZNF318, ZNF326, ZNF384, ZNF451, ZNF512, ZNF592, ZNF598, ZNF609, ZNF629, ZNF638, ZNF687, ZRANB2, ZYX

Column: 41467_2022_34179_MOESM7_ESM.xlsx-Fig_1d-Unnamed_1
Genes (1878): AAAS, AAK1, AAR2, AASDHPPT, ABCB10, ABCB7, ABCD3, ABCF1, ABCF2, ABCF3, ACACA, ACACB, ACAT1, ACBD3, ACIN1, ACLY, ACOT7, ACOT9, ACSL3, ACTA1, ACTA2, ACTB, ACTBL2, ACTN4, ACTR1A, ACTR1B, ACTR2, ADAM7, ADAMTS9, ADAR, ADD1, ADD2, ADD3, ADNP, AFDN, AFF4, AFG3L2, AGFG1, AGK, AHCTF1, AHCYL1, AHNAK, AHSA1, AHSG, AIF1L, AIFM1, AIMP1, AIMP2, AK3, AKAP1, AKAP12, AKAP13, AKAP8, ALDH18A1, ANAPC1, ANAPC4, ANAPC5, ANK3, ANKFY1, ANKHD1-EIF4EBP3, ANKRD12, ANKRD17, ANKRD28, ANKS1A, ANLN, ANP32E, ANXA2, AP2A1, AP2A2, AP2B1, AP2M1, AP3B1, AP3D1, AP3M1, AP3S1, APBB1, APC, ARCN1, ARF1, ARF4, ARF5, ARFGAP1, ARFGEF2, ARFIP1, ARFIP2, ARHGAP1, ARHGAP21, ARHGAP35, ARHGDIA, ARHGEF12, ARHGEF2, ARID1A, ARID1B, ARID2, ARID3A, ARID3B, ARID4B, ARMC6, ARNT, ARPIN-AP3S2, ASCC1, ASCC3, ASH2L, ASNS, ATAD3A, ATAD5, ATF7IP, ATG2B, ATG9A, ATM, ATP13A1, ATP1A1, ATP2A2, ATP2B1, ATP5F1A, ATP5F1B, ATP5F1C, ATP5MF-PTCD1, ATP5MG, ATP5PB, ATP5PO, ATP6V1A, ATP6V1C1, ATP6V1H, ATRX, ATXN10, ATXN2, ATXN2L, AURKB, BABAM1, BACC1, BAG2, BAG3, BAIAP2L1, BAP1, BASP1, BAZ1A, BAZ1B, BAZ2A, BCAS2, BCAS3, BCLAF1, BCOR, BCORL1, BCR, BICRA, BIRC6, BIVM-ERCC5, BLTP3B, BLVRA, BMS1, BOD1L1, BOP1, BPTF, BRAP, BRCA1, BRD2, BRD4, BRIP1, BRIX1, BTAF1, BTF3, BUB1B, BUB3, BUD13, BYSL, C11orf58, C1QBP, C1orf52, CAAP1, CABIN1, CACTIN, CACYBP, CAD, CALD1, CALM2, CAMSAP1, CAMSAP2, CAND1, CAP1, CAPN1, CAPZA1, CAPZB, CARMIL2, CAST, CBL, CBLB, CBLL1, CBR1, CBX1, CBX3, CC2D1A, CCAR1, CCAR2, CCDC12, CCDC124, CCDC22, CCDC43, CCDC47, CCDC6, CCDC85C, CCNK, CCNT1, CCT2, CCT3, CCT4, CCT5, CCT6A, CCT7, CCT8, CD163, CD2AP, CD2BP2, CDC16, CDC20, CDC23, CDC27, CDC37, CDC40, CDC5L, CDC73, CDCA5, CDIPT, CDK1, CDK11A, CDK12, CDK13, CDK16, CDK2, CDK7, CDK9, CDKN2A, CDKN2AIP, CDV3, CDYL, CEBPZ, CELF1, CENPC, CENPV, CEP170, CEP43, CEP44, CEP55, CFAP44, CFDP1, CFL1, CFL2, CGN, CHAF1A, CHAF1B, CHAMP1, CHD3, CHD4, CHD6, CHD7, CHD8, CHERP, CHMP2B, CHMP4B, CHMP5, CHORDC1, CHTF18, CIAPIN1, CIP2A, CIZ1, CKAP2, CKAP4, CKAP5, CLASP2, CLCC1, CLCN7, CLIC1, CLIC4, CLINT1, CLPB, CLPP, CLPTM1, CLPTM1L, CLTC, CMTR1, CNIH4, CNN3, CNOT1, CNOT12, CNOT3, COBLL1, COIL, COL1A1, COLGALT1, COPA, COPB1, COPG1, COPG2, COPS2, COPS3, COPS4, COPS8, COQ8A, CORO1A, CORO1B, CORO1C, CPSF1, CPSF2, CPSF3, CPSF4, CPSF6, CPSF7, CPVL, CRACD, CREBBP, CRK, CRKL, CRNKL1, CRTC2, CS, CSDE1, CSE1L, CSNK1A1, CSNK2A1, CSNK2B, CSTF2, CSTF2T, CSTF3, CTBP2, CTCF, CTDP1, CTNNB1, CTNND1, CTPS1, CTR9, CTTN, CUL1, CUL2, CUL3, CUL4B, CUL5, CUX1, CWC15, CWC22, CYFIP2, CYLD, CYP7B1, DAB2, DACH1, DARS1, DBN1, DBNL, DCAF13, DCP1A, DCTN1, DCTN2, DDB1, DDOST, DDX1, DDX10, DDX17, DDX18, DDX19A, DDX19B, DDX20, DDX21, DDX23, DDX24, DDX27, DDX39A, DDX39B, DDX3X, DDX41, DDX42, DDX46, DDX47, DDX49, DDX5, DDX50, DDX51, DDX52, DDX54, DDX56, DDX6, DENND4C, DGCR8, DHFR, DHPS, DHRS7B, DHX15, DHX16, DHX29, DHX30, DHX8, DHX9, DIAPH1, DIAPH2, DICER1, DIDO1, DIMT1, DIP2B, DIS3, DKC1, DLAT, DLD, DLGAP5, DMAP1, DMXL2, DNAAF5, DNAJA1, DNAJA2, DNAJA3, DNAJB1, DNAJC7, DNAJC8, DNHD1, DNM1L, DNM2, DNMT1, DNTTIP2, DOCK7, DOT1L, DPM1, DPYSL2, DPYSL3, DPYSL4, DPYSL5, DRG1, DRG2, DSG2, DSP, DSTYK, DTYMK, DVL2, DVL3, DYNC1H1, DYNC1I2, DYNC1LI1, DYNLL2, EBP, ECHDC1, ECPAS, EDC4, EDF1, EED, EEF1A1, EEF1B2, EEF1D, EEF1G, EEF2, EEFSEC, EFHD2, EFTUD2, EGLN1, EHBP1, EHMT1, EHMT2, EIF2A, EIF2AK2, EIF2B1, EIF2B2, EIF2S1, EIF2S2, EIF2S3, EIF3A, EIF3B, EIF3C, EIF3CL, EIF3D, EIF3E, EIF3F, EIF3G, EIF3H, EIF3I, EIF3L, EIF3M, EIF4A1, EIF4A3, EIF4B, EIF4E, EIF4E2, EIF4ENIF1, EIF4G1, EIF4G2, EIF4G3, EIF4H, EIF5, EIF5A, EIF5B, ELAVL1, ELF1, ELF2, ELOA, ELOC, ELP1, EMC1, EMD, EML4, EMSY, ENAH, ENO1, ENSA, ENTR1, EP300, EP400, EPB41, EPB41L2, EPB41L3, EPRS1, EPS15, EPS15L1, ERBIN, ERC1, ERCC6L, ERLIN1, ERLIN2, ESF1, ESS2, ESYT1, ESYT2, ETF1, ETFA, ETFB, EXOC3, EXOC4, EXOSC10, EXOSC2, EXOSC4, EXOSC7, EYA3, EZR, FAF2, FAM114A2, FAM120A, FAM50A, FAM91A1, FANCD2, FAR1, FARSA, FARSB, FASN, FASTKD2, FASTKD4, FBL, FBXO30, FCHO2, FEN1, FHL1, FHOD1, FIP1L1, FKBP15, FKBP3, FKBP4, FLII, FLNA, FLNB, FLYWCH2, FNBP4, FOXK1, FRMD6, FRS2, FTSJ3, FUBP1, FUBP3, FUS, FXR1, FXR2, G3BP1, G3BP2, GAB1, GANAB, GAPDH, GAPVD1, GART, GATAD2A, GATAD2B, GCN1, GEMIN4, GEMIN5, GFPT1, GIGYF2, GIPC1, GIT1, GLS, GLYR1, GMPS, GNA11, GNAS, GNL2, GNL3, GNL3L, GOLGA3, GOLGA5, GOLGB1, GOPC, GPATCH1, GPATCH11, GPATCH4, GPATCH8, GPHN, GPKOW, GRPEL1, GSPT1, GSTO1, GTF2A1, GTF2A2, GTF2E1, GTF2E2, GTF2F1, GTF2F2, GTF2H1, GTF2I, GTF3C1, GTF3C2, GTF3C3, GTF3C4, GTF3C5, GTPBP1, GTPBP4, GZF1, H1-2, H2AC19, H2AC8, H2AX, H2AZ1, H2BC3, H2BC5, H3C7, H4C11, HACD3, HADHB, HAT1, HAUS5, HAUS6, HBS1L, HCFC1, HDAC1, HDAC2, HDDC2, HDGF, HDGFL2, HDLBP, HEATR1, HEATR6, HECTD1, HELLS, HELZ, HEXIM1, HIRA, HK1, HLA-A, HLCS, HLTF, HM13, HMG20A, HMGXB4, HNRNPA0, HNRNPA1, HNRNPA2B1, HNRNPA3, HNRNPAB, HNRNPC, HNRNPD, HNRNPDL, HNRNPF, HNRNPH1, HNRNPH3, HNRNPK, HNRNPL, HNRNPM, HNRNPR, HNRNPU, HNRNPUL1, HP1BP3, HRNR, HSD17B10, HSD17B12, HSD17B4, HSDL2, HSP90AA1, HSP90AB1, HSP90B1, HSPA1B, HSPA1L, HSPA4, HSPA5, HSPA8, HSPA9, HSPD1, HSPG2, HSPH1, HTATSF1, HTT, HUWE1, HYOU1, IARS1, ICE1, ICE2, IDH1, IFI16, IFIT5, IFRD1, IFT74, IGBP1, IGF2BP1, IGF2BP2, IGF2BP3, IGF2R, IK, ILF2, ILF3, ILKAP, IMMT, INCENP, INF2, INPP5F, INPPL1, INTS12, INTS13, INTS3, INTS4, IPO11, IPO4, IPO5, IPO7, IPO9, IQGAP1, IRAK1, IRF2BP1, IRF2BP2, IRS2, IRS4, ITPR2, ITSN1, JMJD1C, JMY, JPT1, JPT2, JUN, JUP, KCTD12, KDM1A, KDM2A, KDM3A, KDM3B, KHDRBS1, KHSRP, KIAA1143, KIF11, KIF1B, KIF20A, KIF20B, KIF21A, KIF22, KIF23, KIF2A, KIF2C, KIF4A, KIF5B, KIF5C, KIFC1, KLC1, KLC2, KLC3, KMT2A, KMT2B, KMT2D, KNOP1, KNTC1, KPNA1, KPNA2, KPNA3, KPNA6, KPNB1, KRI1, KRT1, KRT10, KRT14, KRT2, KRT5, KRT6B, KRT9, KRTCAP2, KTN1, L3MBTL3, LAGE3, LAMA3, LARP1, LARP4, LARP7, LARS1, LAS1L, LBR, LDB1, LDHA, LDHB, LEMD3, LEO1, LIG3, LIMA1, LIMD1, LIN54, LMNA, LMNB1, LMNB2, LMO7, LONP1, LPCAT1, LPP, LRBA, LRP1, LRPPRC, LRRC40, LRRC41, LRRFIP1, LRWD1, LSM12, LTN1, LTV1, LUC7L3, LUZP1, LYPLA2, LZIC, MACF1, MACROH2A1, MACROH2A2, MAGED2, MAP1B, MAP1S, MAP2K1, MAP2K2, MAP3K7, MAP4, MAP4K4, MAP4K5, MAP7D3, MAPK3, MAPRE1, MAPRE2, MAPT, MARCKS, MARK2, MARK3, MASTL, MAT2A, MATR3, MAVS, MAX, MBD3, MCCC1, MCCC2, MCM2, MCM3, MCM4, MCM5, MCM6, MCM7, MCMBP, MCRIP1, MDC1, MECP2, MED1, MED11, MED12, MED17, MED20, MEF2D, MEN1, MEPCE, MFAP1, MGA, MICALL1, MIDEAS, MKI67, MLH1, MLLT1, MLLT6, MLX, MMS19, MOB4, MON2, MORC2, MPC2, MPDU1, MPHOSPH10, MPRIP, MRE11, MRPL14, MRPL16, MRPS2, MRPS22, MRPS25, MRPS27, MRPS34, MRTFB, MRTO4, MSH2, MSH6, MSN, MSTO1, MTA1, MTA2, MTDH, MTHFD1, MTHFD1L, MTPAP, MTREX, MUS81, MYBBP1A, MYCBP2, MYH10, MYH11, MYH9, MYL6, MYO1C, MYO1D, MYO6, N4BP1, NAA10, NAA15, NAA30, NAA50, NACA, NAMPT, NAP1L1, NAP1L4, NARS1, NASP, NAT10, NAV1, NBN, NCAPD2, NCAPG, NCAPH, NCBP1, NCBP3, NCK1, NCKAP1, NCLN, NCOA2, NCOA6, NCOR1, NCOR2, NDC1, NDRG1, NDUFA10, NDUFA13, NDUFS1, NDUFS6, NDUFV1, NEK1, NEK9, NELFA, NELFE, NES, NFATC1, NFIA, NFRKB, NGDN, NIPBL, NKAP, NKRF, NMD3, NME1, NME1-NME2, NNT, NOC2L, NOC3L, NOC4L, NOL10, NOL11, NOL6, NOL8, NOL9, NOLC1, NONO, NOP14, NOP2, NOP56, NOP58, NPAP1, NPEPL1, NPEPPS, NPM1, NR3C1, NRBP1, NSD1, NSD3, NSF, NSFL1C, NSRP1, NSUN2, NUCKS1, NUCLEOLIN, NUDC, NUDCD1, NUDT21, NUFIP2, NUMA1, NUMB, NUP107, NUP133, NUP153, NUP155, NUP160, NUP188, NUP205, NUP214, NUP37, NUP50, NUP54, NUP58, NUP62, NUP85, NUP88, NUP93, NUP98, NVL, NXF1, OAS3, OAT, OCRL, OFD1, OGA, OGFR, ORC2, ORC3, OSBPL11, OTUB1, OTUD4, OXA1L, OXSR1, PA2G4, PABPC1, PABPC4, PAF1, PAICS, PAIP1, PAK2, PAK4, PALD1, PALM2AKAP2, PAPOLA, PARD3, PARP1, PAXBP1, PC, PCBP1, PCBP2, PCCA, PCCB, PCF11, PCID2, PCM1, PCMT1, PCNP, PCNT, PCYT1A, PDAP1, PDCD11, PDCD4, PDCD5, PDCD6, PDCD6IP, PDHA1, PDHB, PDIA3, PDIA6, PDLIM1, PDLIM3, PDLIM5, PDS5A, PDS5B, PEA15, PEAK1, PELP1, PES1, PEX14, PEX19, PEX5, PFDN2, PFKL, PFKM, PFKP, PFN1, PGAM1, PGAM5, PGRMC2, PHACTR4, PHAX, PHB1, PHB2, PHF14, PHF3, PHF6, PHGDH, PHIP, PHRF1, PI4KB, PICALM, PIH1D1, PIP4K2C, PKM, PKN2, PLAA, PLEC, PLEKHA5, PLIN3, PLK1, PLOD1, PLRG1, PLS1, PLS3, PML, PMS2, PNISR, PNN, PNO1, POGZ, POLA1, POLA2, POLD1, POLD3, POLDIP3, POLR1C, POLR2A, POLR2B, POLR2E, POLR2H, POLR2M, POLR3B, POLRMT, POM121C, POP1, PPAN-P2RY11, PPFIA1, PPHLN1, PPIB, PPIH, PPIL1, PPIL2, PPIL3, PPIL4, PPM1F, PPM1G, PPME1, PPP1CA, PPP1CB, PPP1CC, PPP1R10, PPP1R12A, PPP1R18, PPP1R2, PPP1R9B, PPP3CA, PPP4C, PPP4R2, PPP4R3A, PPP4R3B, PPP6C, PPP6R1, PPP6R3, PPWD1, PRCC, PRDM2, PRDX1, PRDX2, PRDX4, PRDX6, PRIM2, PRKACB, PRKAG1, PRKAR2A, PRKDC, PRMT1, PRP4K, PRPF18, PRPF19, PRPF3, PRPF31, PRPF38A, PRPF4, PRPF40A, PRPF6, PRPF8, PRPS1L1, PRR12, PRRC2A, PRRC2B, PRRC2C, PRUNE1, PSIP1, PSMA7, PSMB5, PSMC1, PSMC2, PSMC3, PSMC4, PSMC5, PSMC6, PSMD1, PSMD11, PSMD12, PSMD13, PSMD14, PSMD2, PSMD3, PSMD4, PSMD6, PSME3, PSME3IP1, PSPC1, PTBP1, PTBP3, PTPN11, PTPN13, PTPN23, PUF60, PUM3, PUS1, PWP2, PYCR1, PYCR2, PYCR3, PYM1, QARS1, RAB10, RAB11FIP5, RAB13, RAB21, RAB3GAP1, RAB3GAP2, RAB6A, RAB8B, RABEP1, RABGAP1, RABL6, RACGAP1, RACK1, RAD21, RAD50, RADX, RAE1, RAI1, RAI14, RALBP1, RALGAPB, RALY, RAN, RANBP1, RANBP2, RANBP3, RANGAP1, RAPGEF6, RAPH1, RARS1, RAVER1, RBBP4, RBBP6, RBBP7, RBM10, RBM12, RBM12B, RBM14, RBM15, RBM17, RBM20, RBM22, RBM25, RBM26, RBM27, RBM28, RBM33, RBM39, RBM6, RBMX, RCC1, RCC2, RCL1, RCOR1, RDH11, RDX, REPIN1, REPS1, REV3L, REXO4, RFC1, RFC2, RFC3, RFC4, RFC5, RFX5, RFX7, RICTOR, RIF1, RING1, RIOK1, RNASEH2C, RNF169, RNF2, RNF214, RNF40, RNGTT, RNPS1, ROCK2, RPA1, RPA2, RPA3, RPAP3, RPL10, RPL10A, RPL11, RPL12, RPL13, RPL13A, RPL14, RPL15, RPL17, RPL18, RPL18A, RPL19, RPL21, RPL22, RPL23, RPL23A, RPL24, RPL26, RPL26L1, RPL27, RPL27A, RPL28, RPL29, RPL3, RPL31, RPL32, RPL34, RPL35, RPL35A, RPL37A, RPL38, RPL4, RPL5, RPL6, RPL7, RPL7A, RPL7L1, RPL8, RPL9, RPLP0, RPLP2, RPN1, RPN2, RPP30, RPRD1B, RPRD2, RPS11, RPS12, RPS13, RPS14, RPS15A, RPS16, RPS2, RPS20, RPS23, RPS24, RPS26, RPS27, RPS3, RPS3A, RPS4X, RPS4Y1, RPS6, RPS6KA1, RPS6KA3, RPS6KA5, RPS7, RPS8, RPS9, RPUSD2, RRBP1, RREB1, RRM1, RRM2, RRP12, RRP15, RRP1B, RRP7A, RRP9, RSBN1, RSBN1L, RSF1, RSL1D1, RTCB, RTF1, RTN4, RTRAF, RUVBL1, RUVBL2, S100A8, S100A9, SAE1, SAFB, SAFB2, SAMHD1, SAP130, SAP30BP, SART1, SART3, SASH1, SASS6, SBNO1, SBNO2, SBSN, SCAF1, SCAF4, SCAMP3, SCFD1, SCML2, SCRIB, SCYL1, SCYL2, SEC13, SEC16A, SEC22B, SEC23A, SEC23IP, SEC24B, SEC24C, SEC31A, SEC61A1, SEC63, SENP3, SEPTIN11, SEPTIN2, SEPTIN6, SEPTIN7, SEPTIN8, SEPTIN9, SERBP1, SERPINH1, SET, SETD1A, SETD2, SETX, SF1, SF3A1, SF3A2, SF3A3, SF3B1, SF3B2, SF3B3, SF3B4, SF3B5, SF3B6, SFPQ, SFSWAP, SFXN1, SGPP1, SH3D19, SH3GL1, SH3PXD2B, SHC1, SHTN1, SIN3A, SIN3B, SKA3, SKIC3, SLAIN2, SLC12A2, SLC16A1, SLC1A5, SLC25A1, SLC25A11, SLC25A13, SLC25A24, SLC25A3, SLC25A4, SLC25A5, SLC25A6, SLC2A1, SLC38A2, SLC39A9, SLC3A2, SLC4A1AP, SLC7A5, SLFN11, SLK, SLU7, SLX4, SLX9, SMAP1, SMARCA1, SMARCA4, SMARCA5, SMARCAD1, SMARCB1, SMARCC1, SMARCC2, SMARCD2, SMARCE1, SMC1A, SMC2, SMC3, SMC4, SMCHD1, SMCR8, SMG1, SMIM14, SMN2, SNAP23, SNAP29, SND1, SNRNP200, SNRNP40, SNRNP70, SNRPA, SNRPA1, SNRPD1, SNRPD2, SNRPF, SNRPG, SNRPN, SNU13, SNW1, SNX1, SNX2, SNX30, SNX4, SNX9, SOAT1, SON, SORBS1, SORCS2, SOS1, SOWAHC, SPAG5, SPAG7, SPAG9, SPART, SPEN, SPG11, SPNS1, SPTAN1, SPTBN1, SRCAP, SREK1, SRFBP1, SRM, SRP68, SRP72, SRPK2, SRPRA, SRPRB, SRRM1, SRRM2, SRRT, SRSF1, SRSF11, SRSF3, SRSF6, SRSF7, SSB, SSR4, SSRP1, ST7, STAG2, STAT1, STAT3, STAU1, STEEP1, STIM1, STIM2, STIP1, STK38, STMN1, STOML2, STRAP, STRBP, STRN, STRN3, STRN4, STT3A, STT3B, STX5, STXBP5, SUCLA2, SUGP1, SUGP2, SUGT1, SUMO1, SUMO3, SUPT16H, SUPT5H, SUPT6H, SURF4, SURF6, SVIL, SYAP1, SYF2, SYMPK, SYNCRIP, SYNE1, SYNE2, SYNJ2, SYNRG, TAB1, TAB2, TACC1, TACC3, TAF1, TAF15, TAF4, TAF5, TAF6, TAF7, TAF9B, TAGLN2, TAOK3, TARDBP, TARS1, TASOR, TBC1D10B, TBC1D15, TBC1D4, TBC1D5, TBC1D8B, TBCE, TBL3, TCERG1, TCF20, TCOF1, TCP1, TECR, TES, TEX10, TFAP2A, TFG, TFIP11, THOC2, THOC6, THRAP3, TIMM50, TIMP2, TIPRL, TJP1, TJP2, TLE1, TLE3, TLK1, TLK2, TLN1, TM9SF3, TMED10, TMED5, TMEM17, TMEM263, TMEM33, TMEM41B, TMOD3, TMPO, TNIP1, TNPO1, TNPO3, TNRC6A, TNRC6B, TOMM22, TOMM40, TOP1, TOP2A, TOP2B, TOR1AIP1, TOR1AIP2, TOX4, TP53, TP53BP1, TP53BP2, TPD52, TPD52L2, TPM3, TPR, TPX2, TRAP1, TRIM24, TRIM25, TRIM28, TRIM33, TRIO, TRIP10, TRIP12, TRIP13, TRIP4, TRIP6, TRIR, TRMT10C, TRMT1L, TRPS1, TSC1, TSC22D4, TSFM, TSN, TSNAX, TSR1, TTC28, TTK, TTLL12, TTN, TUBB, TUBB2A, TUBB2B, TUBB4B, TUBB6, TUBG1, TUBGCP2, TUBGCP3, TUFM, TXNL1, TYMS, U2AF1, U2AF2, U2SURP, UBA1, UBA2, UBAP2, UBAP2L, UBB, UBE2D3, UBE2E2, UBE2I, UBE2M, UBE2N, UBE2O, UBE2S, UBFD1, UBLCP1, UBR4, UBR5, UBTF, UBXN7, UFD1, UFL1, UGDH, UHRF1, UIMC1, UNC45A, UNG, UPF1, UQCRC2, UQCRFS1, USF2, USO1, USP10, USP14, USP15, USP39, USP7, USP9X, UTP14A, UTP15, UTP18, UTP3, UTP4, UTP6, UTRN, VAMP2, VAPA, VAPB, VARS1, VBP1, VCPIP1, VDAC1, VDAC2, VDAC3, VIM, VIRMA, VMP1, VPS13B, VPS26A, VPS35, VPS50, VPS72, VRK1, VWA8, WAC, WAPL, WARS1, WASHC2A, WASHC2C, WASL, WBP11, WDCP, WDHD1, WDR11, WDR3, WDR33, WDR36, WDR43, WDR44, WDR5, WDR6, WDR62, WDR70, WDR75, WDR77, WDR82, WIPF2, WIPI2, WIZ, WNK1, WRNIP1, XAB2, XDH, XPO1, XPO5, XPOT, XRCC1, XRCC5, XRCC6, XRN1, XRN2, YARS1, YBX1, YEATS2, YJU2, YLPM1, YTHDC1, YTHDC2, YTHDF1, YTHDF2, YWHAB, YWHAE, YWHAQ, YWHAZ, YY1, ZBTB10, ZBTB21, ZBTB33, ZBTB9, ZC3H11A, ZC3H14, ZC3H15, ZC3H18, ZC3H4, ZC3H7A, ZC3HAV1, ZC3HAV1L, ZC3HC1, ZCCHC8, ZEB1, ZEB2, ZFC3H1, ZFHX3, ZFP91, ZFR, ZFY, ZFYVE16, ZHX3, ZMAT2, ZMYM2, ZMYM3, ZMYM4, ZMYND8, ZNF148, ZNF207, ZNF217, ZNF280C, ZNF281, ZNF318, ZNF326, ZNF362, ZNF384, ZNF423, ZNF451, ZNF469, ZNF512, ZNF592, ZNF598, ZNF609, ZNF622, ZNF629, ZNF638, ZNF687, ZNF771, ZRANB2

Column: 41467_2022_34179_MOESM7_ESM.xlsx-Fig_1e-Unnamed_1; 41467_2022_34179_MOESM7_ESM.xlsx-Fig_1f-Unnamed_1
Genes (178): AKAP13, AKAP8, ANAPC4, AP2A2, APBB1, ARFGEF2, ARFIP2, ARHGEF12, ARID3A, ARID3B, ATG9A, BAZ2A, BCAS3, BICRA, BIRC6, BRD2, CABIN1, CBX1, CDC5L, CDK12, CDK7, CHAF1A, CHMP5, CHTF18, CLASP2, CLIC4, CMTR1, CNIH4, COBLL1, CPSF1, CPSF4, CPVL, CRNKL1, CUL5, DHX16, DHX8, DIAPH2, DIDO1, DOT1L, EED, EIF4ENIF1, EP300, ESF1, ETFA, EXOSC4, FLYWCH2, FRS2, G3BP2, GAB1, GATAD2A, GEMIN4, GNA11, GNL3L, GOLGA3, GOLGA5, HDGFL2, HMGXB4, HNRNPUL1, INPP5F, IPO11, IPO4, JMJD1C, JMY, JUN, KDM2A, KDM3A, KHDRBS1, KIAA1143, KIF11, KMT2B, L3MBTL3, LEMD3, LEO1, LIMD1, MAP7D3, MASTL, MAVS, MED11, MED17, MEPCE, MGA, MIDEAS, MLH1, MLLT1, MLLT6, MORC2, MPDU1, MRTFB, MSN, N4BP1, NAV1, NCOA2, NCOA6, NEK1, NOL10, NOP14, NSRP1, NUP188, NUP58, PDLIM3, PEA15, PEX5, PMS2, POLR3B, POM121C, PPFIA1, PRMT1, PRPF18, PRPF40A, PRR12, RAB11FIP5, RBBP6, RBM20, RBM27, RBM33, RBM6, RICTOR, RNF169, RNF214, RNF40, RPA2, RPA3, RPL26L1, RPS6KA3, RPS6KA5, RREB1, RSBN1, SFSWAP, SH3D19, SLU7, SORBS1, SOWAHC, SRM, SRSF1, STEEP1, STIM1, STIM2, STX5, SUCLA2, SUGP1, SUMO3, SYNE2, TAF6, TAF7, TCF20, TEX10, TFG, TLK1, TLK2, TNRC6A, TNRC6B, TP53, TRIP4, TRPS1, U2AF2, UBE2I, UBR5, UGDH, VAPA, VIRMA, WDCP, WDR33, WDR5, YWHAB, ZBTB21, ZBTB33, ZC3H11A, ZEB1, ZEB2, ZFC3H1, ZFHX3, ZFYVE16, ZMAT2, ZNF217, ZNF592, ZNF609, ZNF629, ZNF687
